Gene lists read by software from the paper's tables and supplementary files (Rummagene). Names were converted to human gene symbols, whatever the organism studied; row order is not kept.

Genes (23): RUNX3, CCND2, DPYS, HIF3A, CTSS, GADD45A, MAL, SCGB3A1, ATP11A, RASSF1, ALKBH5, PDLIM4, HSPB1, GSTP1, APC, PYCARD, SLIT2, SFN, SERPINB5, PI15, AOX1, KLHL8, STAT5A
Column: tau-14-02-454.nxml-Table_1-Gene

Paper: PMC11921382
